Paper: PMC13573277
Source: Rummagene, which extracts columns of genes from supplementary tables. Genes are given as human symbols even where the study used another organism, and not in the table's order.

Column: v1.xml-Table_1-Core_Target
Genes (5): AKT1 IL6 INS TNF TP53
